Paper: PMC13656314 (part 2 of 3)
Source: Rummagene, which extracts columns of genes from supplementary tables. Genes are given as human symbols even where the study used another organism, and not in the table's order.

Column: mmc2.xlsx-ST13-Supplementary_Table_13_Elastic_network_regression_coefficient_of_each_selected_proteins_in_the_proteomic_signature_of_NOx
Genes (859): HIF1A NDUFA5 SH3GLB2 CRH ATF2 PPM1B CBLN1 EDAR AFAP1 ADCYAP1R1 TNFRSF11A PXN VNN1 MZB1 FURIN MELTF AGR3 SNAP25 FRMD7 SEPTIN3 KIAA0319 PAK4 RECK LAIR2 MAGEA3 SMPD1 TMOD4 ATP1B3 TRDMT1 MEGF10 HAVCR1 KLRC1 FCGR2A STX3 INSL4 THY1 EZR PRKRA RASSF2 RPE PTPRF CA12 IL1R1 ENTPD5 NECTIN1 APOH GH2 EP300 IL36G FUS IL12B CCDC28A THBS4 TNFRSF6B FGF21 PDCD1 ODAM ART5 APBB1IP F7 TRIM21 ADGRG1 DKKL1 UBAC1 MTUS1 DGKZ VWF LRP1 KLK1 CD163 CLSTN3 CCL23 LTO1 LRRC37A2 CTSC DXO DUOX2 PTS SMOC1 AGR2 PBLD ANXA2 KIAA1549 BSND PRR4 ECSCR CPPED1 CTF1 ITGB5 NRP1 LMNB2 GJA8 TPR FH PHLDB2 RASGRF1 FBP1 IL22 SIRPB1 TP73 ARHGAP5 PTPN9 PENK CDSN IGFBP1 SF3B4 RSPO1 FOLR2 TPT1 MANSC4 SFTPA1 SOX2 CDHR2 CA6 DBH ICAM5 IL19 PADI2 NOTCH1 GRIN2B IL12RB2 CEACAM5 PTK7 RPA2 HRC PON3 FDX2 TNC RUVBL1 AMY2A NFATC3 CRIP2 CDHR1 APOBR OSM PLCB1 ADGRV1 SUSD2 LILRA5 BTLA ACAA1 C5 RIDA PDLIM5 RNF168 RIPK4 PALLD FOXO1 TREML2 IL6R TXNDC9 SCARF1 TCN2 CRYBB2 GBP1 RGL2 RARRES1 TFRC KLK14 GPC5 CA1 TCP11 CCL26 THBD CNGB3 CTSO DPEP1 SLAMF7 RNASEH2A PAIP2B C1QL2 JAM3 FCRL2 CCL21 PMS1 MEPE TNR PNMA2 UXS1 BCL2 AMFR AGER SV2A ADGRG2 KLK8 PRKAR1A TIGAR HDGFL2 TP53I3 NHERF2 KRT8 EVI2B NGRN GOLGA3 ERBB4 LPA GHRL DLGAP5 IFNGR2 DCTPP1 SIGLEC7 CD14 DIPK1C LMOD1 DGCR6 CKAP4 GPRC5C FUT8 APOD CNPY2 KLRF1 SCG2 WDR46 SPAG1 FST CCL16 CX3CL1 PLG GADD45B AIF1 IL3RA SERPINI1 CD80 CD207 OXT PPP3R1 CELSR2 CDA ESPL1 RAB2B SCP2 MIA PIK3AP1 ACE EPHX2 DNM3 HBEGF FGF5 ZCCHC8 KRT17 CD74 CREB3 AMOTL2 DENND2B NCLN AIDA ERC2 NPTX1 SAFB2 PI3 WASF3 WASL LILRB5 CCND2 CDH22 REN MYL1 IL4R TP53 TYRP1 YY1 AHNAK2 PLA2G15 IGFBP4 CDH4 IL33 LSM8 CDH15 STX16 CASQ2 PDE1C UBQLN3 CXCL5 ING1 IL6ST LCAT COL4A4 AKR1C4 PECAM1 TNFRSF10B TP53BP1 DTX3 DSG4 EPO ENO3 RNF5 FGF20 ITIH3 ELOA DNER PRSS27 OSTN ARTN IL7R KLK15 ESM1 PRKAB1 RAD51 SAT1 GALNT7 BRK1 MATN3 CCL3 TJP3 FGF16 SHD NXPH3 CDH1 IL12RB1 LRRC25 AKR1B10 INPP5J GLI2 ATF4 IFT20 GCLM DEFB118 CST5 CD36 WFDC12 NELL1 CDH5 IL4 PLA2G7 MMP9 ANGPTL2 REG3A PLXDC1 MYOC GSTM4 EFNA4 IGHMBP2 SPARCL1 SIL1 CD22 CD4 XPNPEP2 IL5RA CBLIF STX5 MARCO SLIRP SNED1 SLC39A14 TFF1 UNG CRISP3 MN1 CHAD CLSTN2 ASGR2 ZP3 RCOR1 EDNRB C2CD2L LTBP2 HMOX2 NMRK2 CD300A IL17D SIGLEC1 CSF3 CPXM2 LRIG1 ADAMTSL4 CHRDL2 CCL28 SLC34A3 HBQ1 COL9A2 TCL1A CNTNAP2 KIRREL1 GPR158 GAST LRRFIP1 RNF31 CPOX PTPRH PPP1R12B SPRR3 PLTP JMJD1C PGF GPIHBP1 CCL22 ADIPOQ PER3 ERMAP THRAP3 GCG BRDT GP2 ICAM4 SCRIB PRND COL4A1 AHNAK PCDH9 CRTAM ATP6V1F S100A14 GZMB FCER1A MERTK M6PR MANEAL CELA2A IGFBPL1 STC2 SPINT3 PTPRS CLC MAP1LC3B2 ACADM GPC1 CBLN4 CCL5 EXOSC10 BMP10 PKN3 OFD1 STC1 CCL7 DNAJA4 VSTM2L SEZ6L CHGA LAMP2 MAPK13 TGFA AIF1L DEFB116 FAM3B ATP1B4 LRRN1 GNGT1 MAPT SERPING1 SNCG COX6B1 NCAN FGF3 APOC1 CASP1 IL15 GATA3 MTHFD2 RASA1 PNMA1 RBM25 CTSF NUP50 SIT1 NPTXR REG1B PRSS22 APOF CDH17 IL6 OTOA PSME2 GPNMB IKZF2 MICALL2 MFAP3 EFNA1 SULT1A1 PTH1R FCAR NEK7 PDGFRB GCNT1 SLC44A4 TNFRSF8 TRIM26 DNLZ AMIGO2 VEGFA SLURP1 GGT5 MVK CYTL1 SCARF2 XG GUK1 MEP1B C1QBP CSNK1D FCGR3B IGLON5 CR2 VNN2 CD86 LRIG3 CST6 GHR MYBPC2 LBR LACRT FOLH1 PILRB CD302 GRSF1 DDX53 COPB2 FGFBP2 LELP1 EIF5 TACSTD2 F12 ATXN2L CDKN2D PSMG4 ITGA11 IFNL1 MAG PSMA1 SCN3A SPINT1 GHRHR RYR1 WNT9A CSF3R PVR CLINT1 KLKB1 TXN KITLG BTC TANK LPO PTGR1 GET3 PDXDC1 CD82 CD58 CDCP1 MMP12 TG OMP CEBPA IL16 INSL5 MMP1 IPCEF1 APOA4 TCOF1 ANPEP DSG3 FGF23 CD34 MZT1 TAGLN3 SUSD1 FGF7 LGALS4 ATXN10 CBX2 REG3G GALNT5 THOP1 COL1A1 EVPL RAB3GAP1 LYSMD3 FSTL1 NDST1 ITGA6 SEMA4D IL1RN RBM19 GID8 PLXNA4 NUDT10 CPTP IVD LRTM1 CACNA1C TNFAIP2 RALY BOLA1 RAB39B MFAP4 PRELP ARG1 SCGN CD33 NEB PSAPL1 ECHDC3 SOWAHA UPK3A LYAR ENSA TNN PARD3 YAP1 CRTAC1 STX1B C1GALT1C1 CHL1 GAMT GABARAP ITGB2 IL2RB MAPKAPK2 FGFR4 PRSS8 CAPN3 TNFSF13 IL21R ACRV1 ADAM12 CCER2 CHRM1 CEP112 NCAM2 MMP7 FLRT2 ARID3A LILRA3 BCHE FBN2 GSTT2B SAG LAMP1 GIMAP8 CHEK2 NRTN CASP4 CD1C CLEC12A NEDD9 PSPN RAB6A PGLYRP2 BTN3A2 CCDC50 VWA1 NPY NFIC RRP15 LSM1 SIRT5 FGF9 SPRING1 CSRP3 FAM171B KYAT1 FRZB PDRG1 KLRD1 HBZ ARAF STX7 MMP3 WAS FCRL6 NPHS2 ADGRE2 CD177 TFF2 VSIG10 THPO DIPK2B ATRAID SBSN IGFBP3 VWA5A IL5 DCN ITGAV BID DRC8 ITGBL1 SCGB1A1 SCN4B NGF CHGB GLO1 TMED4 LGALS3 SNRPB2 STEAP4 NAGK AGXT LY6D OGN SSC5D TLR3 BPIFB1 LEFTY2 FLT3LG HAO1 PGR CRYM TNFSF11 POLR2A NGFR BGLAP DDA1 CLEC4G TRPV3 SERPINE2 C7 HSD17B3 CCL20 FCGR2B NAA10 FGF12 KIT SOST DCTN6 TYRO3 TPSD1 CD276 SLC51B LRG1 IL10RA ITM2A IL34 CTNNA1 KCNC4 TSPAN15 PPL HIP1R BST2 CD300E CXCL8 VTCN1 C1QTNF9 IL22RA1 CNTN3 CFD ENPP2 HTR1A FES CYTH3 CLEC4M IDUA NMT1 ERBB3 VSIG2 PPP1R14D RAP1A RGMA FLT1 CPB2 PLAT PDE4D RSPO3 SMPDL3A PAGR1 IFNGR1 ICAM1 LAMA1 MICB SLC12A2 GASK1A SNAP23 DPP7 RABEPK SGSH CPA2 PCSK7 GFRA3 LTBR ANGPTL3 IL31RA CEACAM20 VMO1 PTH CXCL14 RETN CRHBP GP5 SEL1L VCPKMT ARHGAP25 MED21 KIR2DL2 TIGIT GALNT2 PXDNL MORN4 ECM1 COMP ID4 PCDH1 NRP2 GUCY2C GIPR ENPP5 ST8SIA1 VASN TP53INP1 OCLN CD109 CD5 FABP3 IFIT3 MOG MMP13 CSF2RB LSP1 RAB6B PLSCR3 RANGAP1 EDDM3B LARP1 ENTR1 ALDH5A1 PM20D1 CCT5 OBP2B SFTPA2 CABP2 GPR15LG TNFRSF11B GSTA3 ITGB1BP1 ASGR1 CDC27 HSDL2 CXCL3 FZD8 DPP4 GDF15 CD101 PCDH12 S100A16 IL2RG CEACAM16 VWC2 ADAM15 PLA2G2A SLC28A1 GAS2 LAMA4 IL13RA1 IL3 IL31 BCAN PAM NELL2 CFP C1QTNF5 SPINK6 OSCAR ADAMTSL5 LYPD3 FETUB FHIP2A CCL8 FAS CD200R1 PECR ITIH5

Column: mmc2.xlsx-ST17-Unnamed_1
Genes (491): ADAMTSL2 PTPRF CCL22 WFDC12 CDA SMPD1 BMP10 NPDC1 GLB1 CLSTN3 NECTIN4 CD274 GPC5 EDA2R TFRC MEP1B PSME2 TTR CALCA PRSS8 CXCL10 PRSS22 PLA2G7 CST7 EIF4EBP1 CSF1R MZB1 GZMB GPR15LG HLA-E OGN VSIG2 GLO1 NOS3 CNTN5 ADAMTS1 CCL14 LRPAP1 EPHA2 PAM PTK7 NID1 ACTA2 CCL19 BAG3 CXCL9 F11 DPY30 TNFRSF6B RILP CD6 ECHDC3 TIMP4 IFI30 ADGRE5 IMMT DNAJC9 CXCL1 CTSD ACY3 HPGDS ADAM12 PTN KIT TPP1 NUDT5 ITGA6 CILP SLAMF8 CAT CXCL17 DCTPP1 EFNA1 PPBP TCN1 IL15 GFER SERPINA1 CSNK2A1 SCGN CXCL5 MMP7 LGMN EDIL3 CCL17 PON3 KLK8 ANGPT2 IGBP1 FKBP4 COL4A1 PTS MMP1 GAS6 MRC1 TP53BP1 NAGK TNF IL19 IL32 ADGRG2 AGR2 FABP1 PTPRK NELL1 SPINT2 SPINK1 CCL21 MSTN EFNA4 NFIC THBS2 IGF2R PDCD5 GUCA2A CEACAM5 PSAP GHR SPINT1 SLAMF7 ADGRE1 CLEC3B ADM RSPO3 LPO ADGRG1 MAD1L1 BDNF IL17A RECK CCDC80 FASLG PPP1R14D CRYBB2 CD70 TIGAR FAP HAVCR2 APOF CDHR5 STC1 FRZB LTBP2 SNCG ICAM2 CD14 DSG4 FGFBP1 PRSS2 SEL1L LRP1 CCL4 PLA2G15 PDGFA MMP3 PAXX MFAP4 EGFL7 EVI2B PVR HTRA2 IFNG RET CXCL6 VEGFB CHI3L1 SOD2 CSF2RB EBI3 TNFRSF12A TFF3 ITIH3 PTPRN2 PRAP1 PEBP1 MDK SFRP1 LDLR CCL11 NRP2 IL36R GRPEL1 ADAM9 CLEC12A EGFR ITGB2 AHNAK PLIN3 CCL28 SPON2 GPC1 BCHE GPI NPC2 RABGAP1L MEGF10 SERPINI1 NRP1 DXO DPP4 ATRAID TNFRSF1A LMOD1 YAP1 C1QA CCL13 MMP10 ATXN3 AKR1B10 PLAUR LIFR NPL REG1B CRIM1 MET LY6D FSTL3 EGLN1 MARCO ITGB7 DTNB IL6 KLK13 DDAH1 ADAMTS13 SSC4D TSPAN7 GOT1 OMD SEPTIN8 SIAE CDCP1 TNFRSF11B HDGFL2 PTGR1 RNASE6 PLAT GCHFR APOH SBSN FOLR2 FGF5 CALCB REN CD74 GDF15 LBR SIGLEC9 CCN4 CRISP3 CPPED1 SERPINF2 HNRNPUL1 DPP7 FLT3LG ACAA1 BST2 MEPE ANXA10 RAB6A FGF21 SCARB2 REG1A IL31RA PRR4 PI3 WFDC2 CHRDL2 LGALS3BP TXNRD1 AGER SULT2A1 TNFRSF13B TNFSF10 ITGA11 CDON ITGA2 GHRL HIP1R WFIKKN1 RRM2 IL17C IDS CHCHD6 CRTAC1 FABP3 RNF5 SERPINA11 CTHRC1 MEGF9 ENTPD5 EDAR NHLRC3 RGMA NAMPT TALDO1 IGSF3 CYTL1 VEGFA CA9 CCL25 GKN1 BTN3A2 GBP1 RBFOX3 DPP10 CD163 KCTD5 APP ADGRF5 RBP2 CXCL8 DBH REG3A ST3GAL1 LAMA4 PPP3R1 HSD11B1 ALPP ACAN TFPI2 COMP SERPINE1 KRT19 CD80 RAB44 NOTCH3 LMNB2 INHBB FSTL1 KLKB1 CSF3 LGALS4 SDC4 CXCL14 CPLX2 LRRN1 FLT4 DLK1 MIA SIGLEC1 MUC13 HNRNPK PLA2G10 CEACAM21 CRELD1 CHAD PRKRA ITGAV RIGI ASGR1 GDF2 CCER2 CCL5 TNFSF11 SHISA5 LBP MDH1 C7 ACY1 BACC1 PSPN NT5C1A SOST CXADR FUT3 ARHGEF5 BID BCL2 GAST LETM1 IL22 OXT VSIG4 DFFA TFF2 TCN2 THY1 SPINK6 MVK DMP1 IL3 APOC1 SERPINA4 FABP2 CRH VWF SH3GLB2 HNMT EPHB4 GP5 CNTN3 SERPINC1 ARSA BCAN DLL1 IGFBP4 APOA2 CPXM1 COMT CCL15 CCL7 SELL TNFRSF10A CSTB ACP5 IL2RA GIPC2 MIF SERPINA5 SCPEP1 HPSE BPIFB1 MSR1 ACE KRT8 HYAL1 IL1R1 STIP1 IL4R CBLN4 PIGR TIMP1 CXCL13 FGL1 CHIT1 CDH17 PGD HSDL2 SSNA1 SWAP70 LY96 PCBD1 PALM2AKAP2 TNFAIP2 SHBG SPINK2 SPINK4 NELL2 CCL8 CTSL LILRA5 VWA1 SIGLEC7 CKB ADGRE2 PEPD REG4 NMI FLRT2 CEACAM16 CCL20 NADK CD300E TNFRSF10B GGT1 IL33R CXCL11 TNFRSF1B TGFB1 LTBP3 SORBS1 IL10 RNASE1 COL3A1 OCLN IGFBP1 KLK10 MMP12 TXN F13B IGFBP3 NFASC ADAM15 POF1B AREG UROD CD34 CD27 PDZK1 CCL3 TNFRSF17 CNDP1 ASAH1 SCGB1A1 KLK14 LAIR1 TNFSF13B CKAP4 PSME1 TFF1

Column: mmc2.xlsx-ST18-Unnamed_1
Genes (494): OCLN CLSTN3 IDS ADGRG2 CA9 ADD1 PROC SHISA5 MDK CXCL17 IGFBP3 MUC13 BCHE PRL SCT RBP2 RNF5 FKBP4 SMPD1 SPINT1 PARD3 MMP7 SFRP1 CHCHD6 HLA-E LRRN1 BID SCLY PPP1R14D EDN1 CKAP4 KRT19 FGL1 EGFR GAS6 CGREF1 STK11 SERPINA4 ARHGEF5 GDF2 TALDO1 ITGB2 SLAMF8 ECHDC3 AHNAK PLA2G15 FCRL5 NHLRC3 AGER VSIG2 HEPACAM2 GAST IGF2R NTRK3 REG3A GPI SIGLEC1 HSD11B1 COL3A1 CRELD1 CALCB THBS2 CD274 ARG1 LIFR TFF2 CCL4 MSTN GHRL SERPINA1 INHBB SSNA1 LY96 CRH CDON LCAT CCL22 HAGH CCL20 B2M ADGRF5 TFF3 ARSA HNRNPK ADAMTS1 PEPD LTBP3 TFF1 IL17C CNTN5 MAP3K5 CYTL1 MMP10 SERPINC1 FASLG ALPP NOS3 SEL1L IL33R MEP1B CXCL6 CHI3L1 CD302 VAMP5 PLAT NT5C3A ACAN STC1 TGFBR1 CBLN4 AREG CEACAM5 CLEC4A FGF21 DLL1 MFAP4 TNFSF11 TXNRD1 DLK1 ANXA10 NFASC TRIM58 LTBP2 MEGF10 PI3 CD33 ERBB4 ACE2 APOH PTK7 CSF3 ACP1 GDNF CHRDL2 MRC1 SPINT2 AGXT NRP1 PALM2AKAP2 GP5 FLRT2 PLTP SERPINA5 NELL2 PLA2G10 WFDC2 BLVRB KLKB1 INPP1 HIP1R LILRA5 UMOD LBR F13B CD300E FLT3LG CCL25 SPINK1 SCGN PSAP RAB6A RNASE1 NIT1 ADGRE2 HPGDS TNFRSF10B TNFSF10 CRTAC1 TTR CCL21 MTUS1 CNDP1 SNAP23 ENTPD5 IL15 COMP GPC5 MET IL6 S100A4 LGALS9 PON3 ITIH3 UBAC1 MMP3 CRISP2 CD34 KLK6 SIAE OMD HYAL1 CCL5 CSF1R BCL2 MYOM3 SHBG KRT8 CA6 EBI3 CXCL13 SUSD1 LBP EGFL7 BMP10 SERPINF2 SPINK4 SIGLEC7 OXT EFNA4 CES3 SOST DDAH1 GNPDA2 CCL14 EFNA1 VGF MSR1 COL1A1 SMTN TP53BP1 SIT1 OPHN1 CEACAM21 EDIL3 NTRK2 SIGLEC9 NPL ANGPT2 TNFRSF13B SERPINE1 IL32 PLAUR BCAN SNCG IFNG CTSD AKR1B10 SLAMF7 DBH RGMA NAGK BAIAP2 NFATC1 OGN ADAMTS13 ICAM5 CRIM1 FGFR2 PRR4 CXADR CD27 CLEC3B ACP5 CLGN ACAA1 GPC1 MOG CTHRC1 CCL17 CCL8 DPP10 MARCO C7 ADGRE5 PRDX2 VSIG4 FGFBP1 BST2 APOC1 CPXM1 CNTNAP2 SELL TNFRSF17 GHR ICAM2 PRSS8 RRM2 CCL19 SSC4D DNPH1 NECTIN4 HAO1 LGALS3BP APOA2 CALCOCO1 USP8 LDLR KRT18 TNFRSF1A NID1 IL2RA CXCL10 IL36R VWF CHAD AXIN1 GKN1 DSG4 BPIFB1 LGMN ITGA2 CCL15 LMNB2 KLK14 CNST RNASE6 CDCP1 FABP1 COL4A1 LPO KITLG GSN GPRC5C GOLGA3 RTBDN TNFRSF10A PLPBP KIT EDAR DXO CDHR5 RET CD248 IL31RA HBQ1 PSPN KLK13 GGT1 PRSS2 ADAM12 DPY30 APP CNTN1 LTA4H ITGAV KCTD5 SELENOP CXCL8 ADAM9 ADGRE1 CA5A SFTPA2 MYH9 GZMB CLEC12A IGSF3 EPHA2 TPMT CD74 VEGFA PLA2G7 AGR2 PRDX6 PTGR1 APOF REG1B ST3GAL1 DPP4 WFIKKN1 TNFSF13B TNF THY1 REG4 CILP FUT3 CD80 IL1RAP GPR37 IL1R1 TPP1 CCL3 KAZN NUDT5 LAMA4 SPON2 CTSL CCL28 MMP1 SOD2 LRPAP1 CCL7 C1QA HAVCR2 WFDC12 PTPRR F11 MMP12 LMOD1 CRISP3 EDA2R PTGDS POF1B NRP2 GRPEL1 PIGR PRSS22 CEACAM20 TNFRSF1B VEGFB CXCL9 CNTN3 CD4 PVR ADAMTSL2 ICAM4 IMMT TIMP1 DFFA CD70 MZB1 NAMPT IFI30 HTRA2 IGFBP4 RSPO3 PPP3R1 NPC2 CALCA TFPI2 ADM IL3 ITGA6 FOLR2 ITGAM MVK CXCL5 SPINK2 IL22 CXCL11 ENPP7 CD163 ASAH1 FAP FSTL1 ITGA11 TNFRSF12A FLT4 ADAM15 PRAP1 IL4R IL19 IL10 SULT2A1 PRKRA LRRFIP1 DPP7 PTS HNMT CPLX2 IGFBP1 GDF15 NPDC1 NELL1 IL17A CEACAM16 GBP1 SPINK6 CREG1 ITGB7 TCN2 BAG3 TNFRSF11B MEPE SCARB2 PTPRF FRZB HMBS ASGR1 PDZK1 CD14 CXCL14 SERPINA11 BTN3A2 HSDL2 LAIR1 LRP1 CXCL1 REN GOLM2 GOT1 NUDT2 VWA1 GFRAL CPPED1 CPB2 TNFRSF6B REG1A CCDC80 PTPRN2 LGALS4 RECK GPR15LG PTN ACY3

Column: mmc2.xlsx-ST19-Unnamed_1
Genes (739): LMOD1 IFI30 PKD2 MMP10 PAM CHCHD6 NOS3 IMMT LAMA4 DXO LRCH4 EGFR CCL4 WFDC12 CCL3 CXCL8 KRT19 AREG SAMD9L SUGT1 CD14 ST3GAL1 MVK BCHE GCHFR ANGPTL4 CHIT1 LTBP2 RAB44 SPON1 CXCL14 NID1 TXNRD1 RNF41 LMNB2 SOST SH3GLB2 DPP4 PSME2 CIAPIN1 MEGF10 CLSTN3 PIK3AP1 LY6D UBXN1 NGFR PTK7 TALDO1 IKBKG GDF15 BCAN CPXM1 PDCD5 SMAD2 CLEC10A BOLA1 DENR GLB1 IL1RAP CD48 NPDC1 CKB FGF21 CXCL5 SIGLEC9 REN BECN1 CALCOCO1 CCL11 ADGRE1 GABARAP LGALS8 PDGFRA NECTIN4 VCAM1 NELL2 TP53I3 PON3 KCTD5 RABEP1 MSTN ATG4A FKBPL CEACAM21 CRISP3 NTRK2 ANGPTL7 SPINK4 AMIGO2 NADK CXCL1 PI3 SNCG CRIM1 EIF4EBP1 SPART PROC APP HYAL1 STAT2 CXCL11 ENTPD5 CNTN3 IL36R TNFRSF13B HPSE DDR1 IL2RA DPP10 QDPR PLAT GRPEL1 IL33R SIGLEC10 S100P CHAC2 ARHGEF5 CLEC12A VSIG2 KIT MAD1L1 CRKL CORO1A ACAA1 IL4R EBI3 MIA SCGN LBP ATXN2L PALM2AKAP2 HNRNPUL1 CLEC5A REG4 TNFSF13B ANGPT2 PFKFB2 ADGRG1 DCN TIMM8A GNPDA1 CST7 KRT8 RSPO3 LRPAP1 F11 GSTA3 PSMA1 SSC4D MAP2K6 LAIR1 DNAJC9 CYTL1 DNMBP PACS2 PGD LY96 FABP2 SERPINA1 SFRP1 EFEMP1 MEGF9 CXCL16 NOTCH3 PTPRF RILP PTPN1 TIMP4 IGSF3 RRM2 DFFA CHI3L1 USP25 ACVRL1 EFNA1 TNFAIP2 TNFSF12 OCLN ABL1 SCRN1 SSNA1 SEL1L FSTL1 SERPINB1 XIAP POF1B CAT GGCT CRYZL1 CBLN4 FUT3 CXCL17 MPO SWAP70 PDLIM5 AIF1 EVI2B ITGA11 IL31RA PDGFA STAMBP TRAF2 BAX PTGR1 LBR CCL28 ASAH1 WARS1 LECT2 PPBP STIP1 CCN2 CCL14 CNDP1 PLSCR3 DNAJB1 CEBPB TFPI2 DPP7 NELL1 IL22 FGD3 IMPACT ATRAID SMPD1 CSF2RB TNFRSF10B FAP MEP1B PTN AZU1 SRPX BAIAP2 GMPR2 CD2AP ARFIP1 IL17A FLT4 GDF2 ENO1 RAB2B CFP APBB1IP ITPA MAP2K1 GOT1 MZB1 FRZB TNFRSF10A MMP7 GLO1 TSPAN8 METAP1D CCL20 PPP1R14D PTRHD1 IDS ADAMTS13 VEGFC CRYBB2 SPINK2 TGFB1 HPGDS TFF2 BPIFB1 RECK RELT HNMT CLEC1A TNF PTS PDCD1LG2 CD163 MET SEPTIN8 PYDC1 AGRN CSF3 PRSS22 VAV3 EDN1 APOC1 GP5 FHIT CRTAC1 CLEC3B GLOD4 TDRKH PRSS2 APOM EIF4B LGMN GGT1 CD80 FOXO1 SPINK6 CEACAM19 KLK13 COL5A1 SBSN GIT1 OXT EIF4E IQGAP2 CD276 TIMP2 FGFBP1 NSFL1C PCBP2 IFNG CPLX2 LGALS1 COMMD1 ICAM2 IGFBP7 DHPS CCL15 ADGRE5 AARSD1 PROS1 PEBP1 ICA1 BAG3 RBFOX3 GPI DLK1 TNFRSF1B CXCL10 TNFRSF6B PPP3R1 BCL2L15 CTHRC1 MOCS2 TRIM25 CCL2 GHR SIRT2 GFER CCL7 IGF2R EDA2R CEACAM16 PLAUR CA9 PLPBP PSPN B2M ENTR1 UBE2L6 SAT2 INHBB THBS2 IL1R1 EIF5 NRP1 ADM VEGFB CXADR PLAU WFIKKN1 ASGR1 PTPRK FCRL1 LILRA5 MDK FGF5 LMNB1 DECR1 IRAK1 MARS1 DTYMK ACAN WFDC2 HAVCR2 DSG4 MMP1 OSM C9 CHRDL2 MMP13 GUCA2A AHNAK ADAM12 CNTN5 POSTN SERPINB6 LRP1 EIF4G1 CXCL6 CDA LARP1 KLK10 RASSF2 TCN2 NUDT5 APEX1 CCL21 LRRN1 NFASC FGF2 RPL14 CSF1R PSAP LETM1 CCL8 ARSA PLXDC1 F13B SERPINI1 SDCCAG8 CSF2 FASLG IL32 PRR4 MUC13 GAST CRH NIT2 CHAD CLIC5 EPHB4 SIGLEC1 ZBP1 ADGRE2 FABP1 LIFR TNFSF10 SORBS1 TXN TNFRSF1A CCL17 ATG16L1 MFAP4 ADAMTSL2 ACYP1 CDC37 MDH1 WWP2 CNP RGMA CPPED1 VTCN1 COL28A1 IL18 ADAM9 TFF3 GIPC2 C1QTNF6 SDC4 BNIP3L CIT PPME1 IGFBP1 RBP2 PDZK1 COMT SRP14 NPC2 MSR1 TNFSF11 SCPEP1 AGR2 SERPINB8 PRSS8 LPO HSD11B1 KLK1 IL17C BMP10 REG1A ADGRF5 IL3 CD70 REG1B CSNK2A1 GHRL ACTA2 IGFBPL1 DPY30 EEF1D AGER GGACT CD27 CCL13 KLKB1 TFRC LCAT ANXA10 GIGYF2 ITGA6 TBCA C1QA CCL22 FLT3LG TNFRSF17 CD28 RIGI BCL2 IGFBP2 DGKA SOD2 GBP1 TCN1 DBI BST2 THY1 CRACR2A GPR15LG CD274 PSMD1 NFIC DBH THOP1 SELL HGS FSTL3 ACE SLAMF7 CALCB DDT RET CC2D1A SPINT1 SERPINA4 ICAM3 SOD1 NRTN NMI LGALS9 ANXA3 HSPA1A SERPINC1 FLRT2 SELPLG FKBP4 PKD1 FOLR2 ADAMTS1 SLC27A4 IGFBP4 CCL5 RWDD1 PLA2G15 HGF PVR PLA2G7 ADAM15 FABP3 NFE2 INPP5D PEPD MMP9 SNX15 DTNB LGALS3BP CKAP4 PRAP1 EGFL7 CXCL9 DDAH1 COMP CDH17 COL4A1 NAGK IL15 MMP3 EPHA2 LILRB1 FABP5 CSTB CTSL VAMP5 NFX1 FUS SERPINE1 CCL19 HIP1R LSP1 PLIN3 ADGRG2 RAB33A SNX9 CASP10 TPR CD34 MIF PRKRA CCDC80 MYL4 OTUD7B COL3A1 PLA2G10 SCARB2 PDZD2 PRSS27 TRIM5 EGLN1 TTR COLEC12 CDHR5 TFF1 CLSTN2 GOLM2 MYOC CDCP1 ITIH3 SHBG IL19 MNDA SPON2 CCL25 EFNA4 CILP IGFBP3 APOA2 CD74 OMG NRP2 TIGAR NT5C1A VWF AKT1S1 MARCO RNASE1 RSPO1 BAG6 HNRNPK LGALS4 SERPINA11 PCBD1 NCF2 AKR1B10 SERPINA5 HDGFL2 PTH ATP6V1G1 TPP1 ECHDC3 DCTPP1 PHYKPL TIMP1 KLK14 FGR SIGLEC7 ATXN3 YWHAQ CD6 ARSB MEPE SHISA5 POLR2F LDLR SLAMF8 ACHE VEGFA NMNAT1 PAXX EIF2AK3 IL10 PSME1 JAM2 GSR APOF SIAE KLK8 SPINK1 VSIG4 SPINT2 PIGR HSDL2 C7 NPL RABGAP1L BCAM RNASE6 FKBP5 ZBTB17 IL6 ACY3 STC1 TYMP UROD CA3 SULT2A1 BAG4 LTBP3 CCN4 RIDA FGL1 ITGA2 NUB1 PARK7 CD300E BACC1 NAMPT CSF3R SCGB1A1 YAP1 TNFRSF12A DLL1 BIRC2 GAS6 KLF4 TRIM24 CRYGD ITGAV GPC1 HEXIM1 HTRA2 METAP2 ACP5 ALPP BTN3A2 MMP12 SERPINF2 HLA-E P4HB CLTA FIS1 OGN CXCL13 PRKAR2A CDON REG3A FLT1 IL5RA GPC5 APOH CCER2 NUDC MRC1 ITGB7 CALCA CASP8 OGA FABP4 CEACAM5 TXNDC5 CLEC14A

Column: mmc2.xlsx-ST20-Unnamed_1
Genes (410): MRC1 KIT NECTIN4 LAMA4 TFF3 MZB1 IGFBP2 YAP1 HTRA2 SLAMF8 VWF DLK1 RNASE6 RNF5 CNDP1 CHAD LGALS3BP ALPP PRR4 CPPED1 AGR2 RRM2 SERPINA4 CXCL9 GP5 PPP3R1 LDLR LPO SERPINI1 EGLN1 COL4A1 PROS1 C1QA REN FLT4 NELL2 CSF3 NFASC CNTN3 CES3 PLA2G7 PTPRF CDCP1 GZMB SPINT1 ADGRF5 TSPAN7 MIA PEBP1 ADAMTS1 VSIG2 RBP2 CALCB PRAP1 CSNK2A1 IL17A LRRN1 PSAP SERPINA1 FRZB LMOD1 PGD TIMP1 HYAL1 IL10 IGFBP3 CCL5 BPIFB1 TNFSF10 LTBP3 PDZK1 CHI3L1 PIGR CYTL1 STC1 CXCL1 NRP2 LBR IL36R ADGRE1 CXCL11 DSG4 MET SHISA5 CXADR DLL1 BST2 NPC2 SH3GLB2 TNFRSF1A CDH17 CCL7 SSC4D CPB2 CD27 FGFBP1 FOLR2 ENTPD5 CCL11 SEPTIN8 ADGRG2 MDK TALDO1 LY6D AGER APOC1 GCHFR REG1A WFDC12 CD70 LRPAP1 BCHE TNFRSF10A CPXM1 SPINK2 IFI30 DPP7 F11 SPINT2 TFF2 SWAP70 VSIG4 IDS CLEC12A ADAM9 PPP1R14D KLK13 DPY30 PLAT EPHA2 CCN4 PSPN LRP1 ADAMTS13 GAS6 HNRNPK PLAUR ITIH3 CAT EBI3 IL4R BID DPP10 SERPINA11 THBS2 GLO1 SERPINC1 EDA2R HAVCR2 CXCL8 PALM2AKAP2 PDCD5 PLA2G10 TNF CST7 FUT3 CCL4 IGFBP4 SIGLEC1 PSME1 STIP1 ASGR1 APOA2 MEPE APP ACAA1 SBSN ITGA6 SELPLG CCL28 KLK14 CEACAM21 MMP3 GPC1 LMNB2 FKBP4 REG4 CSF1R CRTAC1 BAG3 EFNA1 CCL15 CCL21 EFNA4 CD34 EGFR IL17C ACAN CKAP4 CEACAM5 SMPD1 GPR15LG SPON2 PI3 WFDC2 LTBP2 OCLN CRH IL15 PTK7 GHR NAGK VEGFA REG3A APOF TPP1 DPP4 EGFL7 CCL3 IGF2R CHCHD6 PRSS8 IL1R1 HSDL2 ARSA RNASE1 TXNRD1 CRIM1 GOT1 AHNAK NT5C1A FABP1 WFIKKN1 GRPEL1 PVR CXCL17 CD74 FASLG IL31RA HSD11B1 CKB MMP12 AREG CXCL5 CCL25 CRISP3 MEP1B ACY3 MSTN IL22 CRYBB2 KLK8 IMMT NPDC1 DMP1 TNFRSF6B AKR1B10 CCL17 ANXA10 GPI CD274 IGFBP1 ACP5 TNFRSF10B DBH CALCA IL6 CLSTN3 HPGDS THY1 PSME2 SFRP1 ADAM12 GDF2 MFAP4 MDH1 SULT2A1 RIPK4 MSR1 CEACAM16 COL3A1 BCL2 RET CSF2RB TNFRSF17 F13B FLRT2 CXCL6 TFF1 CXCL14 SNCG SOST DXO FGL1 SPINK6 MARCO ADM TNFSF11 NHLRC3 SPINK1 FLT3LG COMP SSNA1 ANGPT2 BCAN DFFA IL19 SUSD1 GPC5 PTPRK GIPC2 NOS3 BTN3A2 ITGA11 CD80 HLA-E HIP1R CXCL10 NID1 APOH LBP SCGB1A1 CTHRC1 SIAE MMP7 RGMA FGF21 PROC ATRAID FAP CCL20 CD276 BMP10 SDC4 NELL1 NUDT5 CCL14 NAMPT TFPI2 CDHR5 CD163 LAIR1 SHBG CCDC80 ITGAV FABP3 ADAMTSL2 RIGI TTR PTN NOTCH3 ECHDC3 ITGA2 DDAH1 SOD2 MMP10 SPINK4 PTS KCTD5 SLAMF7 SIGLEC7 LGMN RECK ASAH1 NPL GABARAP TNFRSF1B IL2RA ANGPTL4 CBLN4 FSTL1 RABGAP1L KLK10 TP53BP1 LGALS4 KRT19 PRSS22 ADGRE2 SERPINA5 CTSL GGT1 PON3 LILRA5 INHBB PRKRA GAST LIFR MEGF10 TNFRSF13B TNFSF13B GHRL NRP1 CA9 CSF2 RSPO3 HNRNPUL1 MVK EDAR PLA2G15 CDON REG1B IGSF3 CNTN5 PTGR1 TIMP4 RAB6A C7 PTPRN2 KLKB1 GDF15 SERPINF2 PEPD OGN CHRDL2 CLEC3B ATXN3 ARHGEF5 MEGF9 MMP1 ADGRE5

Column: mmc2.xlsx-ST21-Unnamed_1
Genes (52): TNFSF13B CXCL8 MSTN MMP12 TGFB1 HPGDS DPP7 SPINT1 WFIKKN1 CD74 CRTAC1 ADAMTSL2 SIGLEC1 CD27 PRSS8 C7 PVR ARHGEF5 BCHE AGER GGT1 MDH1 CSF3 KLK14 SERPINF2 FSTL1 ITGB2 SPINT2 DTNB BTN3A2 LGMN ASAH1 VEGFB ADM BPIFB1 BCL2 LTBP3 ACY1 PEBP1 IL19 NUDT5 CCL7 TNFRSF10A LGALS3BP SLAMF7 CNTN3 ATRAID IL1R1 IGF2R EFNA1 COL4A1 VSIG2

Column: mmc2.xlsx-ST22-Unnamed_1
Genes (49): MSTN BTN3A2 C7 GGT1 LTBP3 DPP7 NUDT5 CCL7 LGMN AGER COL4A1 ADM BCHE IGF2R KRT18 ADAMTSL2 HPGDS SLAMF7 SPINT1 SERPINF2 PVR CCL19 CSF3 BPIFB1 CXCL8 ITGAM PRDX6 IL1RAP LGALS3BP PRSS8 ARG1 SIGLEC1 VSIG2 ITGB2 CNTN3 CD74 FSTL1 CRTAC1 TNFSF13B IL19 EFNA1 CD27 KLK14 BCL2 WFIKKN1 CRISP2 MMP12 SPINT2 TNFRSF10A

Column: mmc2.xlsx-ST23-Unnamed_1
Genes (58): MMP12 LGALS3BP ADAMTSL2 GGT1 CCL7 LGMN DPP7 EPHB4 WFIKKN1 AGER PEBP1 MDH1 ADM NUDT5 IL1RAP ASAH1 DTNB LTBP3 FSTL1 C7 VEGFB BPIFB1 CD2AP AZU1 SPINT2 BCL2 SIGLEC1 HPGDS TNFSF13B COL4A1 KLK8 PPP1R14D CD74 CD27 PVR KLK14 IL19 SERPINF2 ATRAID LSP1 PRSS8 TNFRSF10A BTN3A2 MSTN CSF3 CNTN3 ANGPTL4 CXCL8 TGFB1 IGF2R EFNA1 SPINT1 ARHGEF5 VSIG2 BCHE CRTAC1 SLAMF7 PRKAR2A

Column: mmc2.xlsx-ST24-Unnamed_1
Genes (40): NUDT5 SIGLEC1 MDH1 CNTN3 FSTL1 ADM MMP12 ADAMTSL2 IL1R1 BCL2 IGF2R VSIG2 CD27 CRTAC1 SPINT1 GGT1 CXCL8 HPGDS LGMN SLAMF7 C7 PVR ASAH1 CCL7 BCHE CD74 KLK14 PEBP1 COL4A1 TNFRSF10A CSF3 SPINT2 EFNA1 IL19 LTBP3 TNFSF13B SERPINF2 BTN3A2 BPIFB1 WFIKKN1

Column: mmc2.xlsx-ST25-Unnamed_1
Genes (142): BTN3A2 INHBB CPXM1 APOH RGMA F11 LTBP3 CHI3L1 MEP1B TNFRSF11B CST7 ITGA2 NFASC CNTN3 CBLN4 PRR4 FLRT2 GBP1 SLAMF8 CXCL5 HSDL2 CDA IL4R REG3A CD80 OXT CRH CD300E SIGLEC1 FGF5 ECHDC3 SBSN CXCL1 SHISA5 SERPINA4 SCARB2 IL2RA MMP10 LY6D VWA1 GPC1 DLK1 THBS2 FRZB IL32 CRELD1 PRAP1 KLK13 MIA CRTAC1 GHR CD70 IL31RA PON3 CCL14 CRISP3 CDCP1 PVR SHBG TNFRSF10A CEACAM21 SERPINA11 ARSA VEGFA ITGA6 TPP1 C7 ITGA11 KLK8 SERPINI1 CYTL1 CPPED1 HPGDS SLAMF7 ATRAID TNFSF13B CSTB SPINK1 PTGR1 NHLRC3 ALPP REG1A MMP3 CEACAM5 DLL1 IL36R ADAM15 APOC1 NMI ACE CCL15 BPIFB1 MSR1 LRPAP1 CCL8 MMP12 CEACAM16 PLA2G15 EDAR DBH OGN IGFBP3 CCN4 CNTN5 LBP NRP2 SNCG MEGF10 REG1B HNMT MMP1 GPC5 SPINT1 LAIR1 NPL CCL25 KLK10 SIGLEC9 SPINK4 BCHE NRP1 SDC4 PAM SPINK2 FGL1 ADAMTS13 TFRC SIGLEC7 IGF2R LIFR CNDP1 SSC4D ADAM9 ASAH1 CXCL6 WFIKKN1 ACY3 ITIH3 CD6 CDH17 CHIT1 IL33R

Column: mmc2.xlsx-ST26-Unnamed_1
Genes (145): IGFBP3 CCL8 ADAM9 CEACAM21 FCRL5 CNDP1 CRH SFTPA2 IL32 ICAM5 EDAR SHBG REG3A CCL14 MMP10 SIGLEC7 DLK1 ADAM15 GPC1 SIGLEC1 GPR37 CDCP1 BCHE RGMA KLK13 MMP3 CA6 LGALS9 IL36R MEGF10 THBS2 CGREF1 VWA1 GPC5 CD80 OGN GFRAL HSDL2 IGF2R BTN3A2 DBH TNFRSF10A CHI3L1 TPP1 ACY3 ITGA11 SPINK2 APOC1 TPMT CXCL6 ALPP PRAP1 PTGR1 IL4R TNFSF13B SERPINA11 APOH ADAMTS13 FGL1 CPXM1 CD302 PON3 OXT LIFR GHR CLGN CCL15 CEACAM5 SLAMF8 PRR4 NRP1 CPPED1 IL2RA PLTP SNCG MMP12 SPINK4 C7 IL31RA GBP1 ITGA2 NPL SSC4D CNTN5 MMP1 CYTL1 SPINK1 PVR CXCL1 WFIKKN1 ASAH1 REG1B ITGA6 BPIFB1 CXCL5 DLL1 NFASC INHBB SHISA5 CPB2 NRP2 ERBB4 LTBP3 CBLN4 SLAMF7 LBP REG1A SCARB2 NHLRC3 ACP5 ENPP7 LRPAP1 TNFRSF11B NUDT2 CCL25 CRISP3 HPGDS ECHDC3 IL33R ARSA IL1RAP SERPINA4 CRISP2 CRTAC1 HNMT FRZB CEACAM16 VEGFA CRELD1 SPINT1 ITIH3 CNTN3 PLA2G15 MEP1B ACP1 SIGLEC9 MTUS1 CNTNAP2 FLRT2 F11 CD33 CD300E CD70 MSR1 LAIR1

Column: mmc2.xlsx-ST27-Unnamed_1
Genes (175): IGFBP3 CSTB FCRL1 HNMT ITGA11 GBP1 IGFBPL1 CXCL5 REG1A FLRT2 ACY3 PTGR1 ADAMTS13 NPL GPC1 CCL15 PRAP1 PRSS27 REG1B SIGLEC1 PON3 C7 SLAMF8 SERPINA11 SHISA5 CPXM1 DLK1 ARSA INHBB CD6 ADAM15 HSDL2 MYOC LBP THBS2 LTBP3 SPINK4 CCL25 CPPED1 WFIKKN1 SPON1 DBH LGALS9 PAM IL2RA LGALS1 CHIT1 IL1RAP FRZB FGF5 IL4R MOCS2 SHBG ITGA2 HPGDS FGL1 BTN3A2 CEACAM5 ICAM3 NRP1 CD48 CHI3L1 LIFR COLEC12 CDH17 CST7 SIGLEC7 IL36R TRIM5 MIA RELT PHYKPL RGMA SPINT1 CCL14 CNTN3 GHR TNFSF13B ACVRL1 NRP2 ARSB IGF2R CNTN5 PRR4 TNFRSF10A TFRC SPINK1 SIGLEC10 REG3A IL33R BCHE PROS1 SDC4 MSR1 IL5RA MMP1 VEGFA LECT2 F11 LILRB1 LAIR1 CD70 MMP12 IL32 SAT2 CRYGD SCARB2 LRPAP1 CEACAM21 SERPINA4 ITPA PLA2G15 ADAM9 ITGA6 CCL8 NFASC LY6D CDA KLK13 PDCD1LG2 CEACAM16 CXCL1 PVR SERPINI1 MMP3 CYTL1 OXT TPP1 PYDC1 DLL1 GPC5 CLSTN2 IL31RA GGACT ALPP CBLN4 CD80 BPIFB1 COL5A1 KLK10 CRH KLK8 CDCP1 CRISP3 TNFSF12 ITIH3 MMP10 APOH CCN4 CRTAC1 SNX15 CD276 SNCG APOC1 SIGLEC9 ASAH1 MEGF10 NMI SLAMF7 OGN SSC4D DBI SERPINB8 MEP1B CLEC10A CXCL6 CNDP1 COL28A1 ATRAID CD300E SBSN ACE SPINK2 CSF3R ECHDC3

Column: mmc2.xlsx-ST28-Unnamed_1
Genes (122): CRH CRTAC1 BTN3A2 MMP10 MSR1 NPL IL2RA MMP1 CHI3L1 ITIH3 PROS1 FLRT2 EDAR REG3A CPXM1 ITGA6 RGMA OGN WFIKKN1 SERPINI1 PVR MEP1B PRR4 MEGF10 CDCP1 VEGFA MMP3 ACY3 CNTN3 SIGLEC1 CNDP1 KLK8 SHISA5 BCHE CD80 CCL25 CNTN5 F11 SPINK4 CXCL5 CCN4 DLL1 ALPP MMP12 ATRAID CXCL1 REG1A REG1B DLK1 THBS2 PTGR1 GPC5 SLAMF8 HPGDS BPIFB1 GHR KLK13 PON3 ITGA11 PLA2G15 LTBP3 CD276 CPB2 SBSN LBP NRP1 APOC1 ASAH1 HSDL2 KLK10 IGFBP3 ADAM9 CBLN4 IL31RA ARSA CYTL1 C7 NRP2 LAIR1 LRPAP1 ADAMTS13 TNFRSF10A SIGLEC7 SERPINA11 CDH17 FRZB CPPED1 MIA SDC4 ECHDC3 CEACAM16 TPP1 IL4R SPINK1 NHLRC3 NFASC CEACAM21 CRISP3 SPINT1 CST7 INHBB IL36R CXCL6 CD70 SERPINA4 TNFSF13B GPC1 SSC4D SLAMF7 FGL1 SPINK2 IGF2R LIFR ITGA2 CEACAM5 SNCG CCL14 CCL15 APOH DBH SHBG PRAP1

Column: mmc2.xlsx-ST29-Unnamed_8
Genes (33): AGER COL4A1 MSTN FSTL1 BTN3A2 TGFB1 IL19 CCL7 LGMN GGT1 EFNA1 IGF2R MDH1 ITGB2 TNFRSF10A BPIFB1 ADAMTSL2 BCL2 NUDT5 PEBP1 CXCL8 PVR C7 SPINT1 TNFSF13B SERPINF2 ASAH1 HPGDS ARHGEF5 CSF3 BCHE CD27 ADM

Column: mmc2.xlsx-ST30-Unnamed_8
Genes (32): FSTL1 BTN3A2 IL19 C7 CXCL8 TNFRSF10A PVR BCL2 ADM HPGDS GGT1 ARG1 EFNA1 NUDT5 SERPINF2 TNFSF13B ITGB2 AGER PRDX6 LGMN IGF2R BCHE MSTN ADAMTSL2 CCL7 LTBP3 IL1RAP CD27 COL4A1 CCL19 CSF3 SPINT1

Column: mmc2.xlsx-ST31-Unnamed_8
Genes (35): MDH1 AGER BCL2 TGFB1 PRKAR2A SPINT1 ANGPTL4 PVR COL4A1 LGMN CCL7 SERPINF2 CXCL8 CSF3 ADM MSTN PEBP1 HPGDS ADAMTSL2 C7 FSTL1 EPHB4 ASAH1 BCHE IL19 GGT1 IGF2R CD2AP TNFSF13B IL1RAP TNFRSF10A NUDT5 BTN3A2 EFNA1 CD27

Column: mmc2.xlsx-ST32-Unnamed_8
Genes (30): ADM ADAMTSL2 BCHE FSTL1 BCL2 CXCL8 HPGDS NUDT5 COL4A1 IGF2R BPIFB1 TNFSF13B TNFRSF10A SPINT1 SLAMF7 LTBP3 EFNA1 C7 CSF3 CCL7 PEBP1 IL19 CD27 MDH1 SERPINF2 GGT1 PVR BTN3A2 LGMN ASAH1

Column: mmc2.xlsx-ST33-Unnamed_1
Genes (20): ADM PEBP1 CCL7 CXCL8 BCHE BCL2 TGFB1 HPGDS TNFSF13B GGT1 MMP12 CD74 VEGFB COL4A1 ASAH1 CSF3 IL1R1 SLAMF7 ITGB2 TNFRSF10A

Column: mmc2.xlsx-ST34-Unnamed_1
Genes (19): SLAMF7 CXCL8 TNFRSF10A BCHE CSF3 COL4A1 ARG1 ADM HPGDS GGT1 CCL7 IL1RAP ITGB2 MMP12 CD74 TNFSF13B BCL2 ITGAM KRT18

Column: mmc2.xlsx-ST35-Unnamed_1
Genes (20): ADM PEBP1 CD74 GGT1 ASAH1 BCL2 EPHB4 TGFB1 HPGDS VEGFB BCHE SLAMF7 TNFRSF10A TNFSF13B COL4A1 IL1RAP CCL7 CSF3 CXCL8 MMP12

Column: mmc2.xlsx-ST36-Unnamed_1
Genes (17): SLAMF7 BCHE MMP12 CCL7 CSF3 PEBP1 COL4A1 TNFSF13B IL1R1 GGT1 ASAH1 CD74 CXCL8 ADM HPGDS BCL2 TNFRSF10A

Column: mmc2.xlsx-ST37-Unnamed_1
Genes (29): MEPE SCGB1A1 CNDP1 ALPP CRH RBFOX3 AGER CCL14 BMP10 CCL20 EDIL3 FGF5 GPC5 PDZK1 GIPC2 CYTL1 FABP3 CCL19 CALCA OGN CCL8 BCAN PI3 CCL17 CNTN5 LTBP2 MMP10 WFDC12 LRRN1

Column: mmc2.xlsx-ST38-Unnamed_1
Genes (31): WFDC12 EDIL3 UMOD CALCA CCL8 FGFR2 PDZK1 CYTL1 OGN CCL20 CRH CNTN1 TNFRSF11B ALPP LRRN1 PI3 CNTN5 SFTPA2 CCL19 CCL17 GPC5 BCAN GPR37 MMP10 BMP10 KAZN LTBP2 CNDP1 AGER MEPE NRP1

Column: mmc2.xlsx-ST39-Unnamed_1
Genes (36): CCL20 FGF5 CALCA CCL19 OGN WFDC12 CRH CCL14 CNTN5 PDZK1 RBFOX3 BCAN MMP10 CCL17 ALPP GPC5 FABP3 POLR2F SCGB1A1 CNDP1 MEPE OMG PI3 LRRN1 GIPC2 QDPR LTBP2 AGER CYTL1 SCRN1 RAB33A COL28A1 CCL8 BMP10 ANGPTL4 CNP

Column: mmc2.xlsx-ST40-Unnamed_1
Genes (22): CNDP1 BMP10 ANGPTL4 FABP3 CNTN5 MMP10 WFDC12 CCL20 GPC5 PI3 BCAN MEPE LRRN1 CYTL1 OGN GIPC2 SCGB1A1 LTBP2 CALCA CRH ALPP CCL14
